Paper: PMC11303123
Source: Rummagene, which extracts columns of genes from supplementary tables. Genes are given as human symbols even where the study used another organism, and not in the table's order.

Column: JCMM-28-e18582-s002.docx-0-gene_symbol
Genes (19): BNC1, C4BPA, CCL20, CD5L, CRB2, CSF3, CTSE, DNASE1L3, EREG, IL1A, IL1B, IL33R, MARCO, MMP1, NDST4, OLR1, PPBP, SAA1, SPOCK3

Column: JCMM-28-e18582-s001.docx-0-gene_symbol
Genes (20): AFP, APBB1, BGN, C7, CLPTM1, COL14A1, COL5A2, CTSK, IFIT2, JAK3, KERA, NPY, OGN, PADI2, PCLO, RBPJ, THBS4, TSPAN11, UPRT, VCAN
